Paper: PMC7786458
Source: Rummagene, which extracts columns of genes from supplementary tables. Genes are given as human symbols even where the study used another organism, and not in the table's order.

Column: 12885_2020_Article_7692.nxml--Gene_symbol
Caption: system. The seven genes included in the system were TTK protein kinase (TTK), chromosome **1**  The best genes predicting recurrence-free survival of hepatocellular carcinoma patientsTTKC16orf105PPATCD3EAPSLCO2A1ACAT1GAS2L3SH2D5ATP8A2PABPC5
Genes (9): SLCO2A1 GAS2L3 PPAT PABPC5 SH2D5 ATP8A2 TTK POLR1G ACAT1
